Paper: PMC5653836
Source: Rummagene, which extracts columns of genes from supplementary tables. Genes are given as human symbols even where the study used another organism, and not in the table's order.

Column: 41598_2017_14195_MOESM2_ESM.xls-LUNG-Gene_ID
Caption: Supplementary Dataset
Genes (526): AASS, ABCA9, ABTB2, ABTB3, ACADVL, ACR, ACY3, ADAM33, ADAMTSL2, ADAP1, ADPRM, AFMID, AKAP6, ALG10B, ALKBH4, AMER3, AMMECR1, ANAPC5, AP3D1, ARFGEF1, ARHGAP21, ARHGAP23, ARHGAP29, ARHGEF2, ARHGEF28, ARID5B, ARL13B, ARMH3, ASH1L, ASIC3, ATP6AP1, ATP6V0A2, AUTS2, BABAM1, BBS10, BCL9L, BLTP1, BMPR2, BNC2, BRAP, BRAT1, BRD9, BRINP1, BROX, BTBD10, C14orf39, C15orf40, C20orf96, C22orf39, C3, C5orf22, C6orf89, C9orf50, CA12, CACNA1C, CACNA1D, CACNA1F, CACNA1S, CACNB2, CACNG3, CACNG8, CADPS, CADPS2, CARD6, CASD1, CATSPER1, CATSPERQ, CCDC181, CCR9, CD300LB, CDC25C, CDC42BPB, CDC42EP1, CDCP1, CDCP2, CDHR5, CEMP1, CEND1, CEP72, CFAP210, CFAP276, CFC1, CFC1B, CFTR, CHAMP1, CHD1L, CHD5, CHEK1, CHRDL2, CLEC4F, CLMN, CLN5, CLSPN, CNBD2, CNOT1, CNOT12, COL26A1, COL27A1, COL4A3, COMT, COPB2, CPD, CRNKL1, CSF2RA, CTRC, CXXC1, CXorf38, CYP4F8, DAZAP1, DCAF8, DCBLD1, DDX21, DDX27, DENND6A, DENND6B, DGKQ, DHRS13, DHRS2, DHRS9, DIP2B, DIPK1C, DISP3, DMWD, DMXL2, DNAH12, DNAH17, DNAH9, DNHD1, DNTTIP2, DOCK1, DOCK10, DPEP1, DRC11, DSE, DUOXA1, DUX3, DYNC1H1, EDAR, EGLN1, ELAC2, ELOVL4, ELOVL6, ERC2, FADS2, FAM124A, FAM124B, FAM149B1, FAM216A, FAM76B, FANCG, FATE1, FBXO21, FGD5, FGD6, FIGNL2, FLG, FLNC, FMNL1, FSCN3, FUCA1, FUCA2, FYB2, GABRB3, GABRR1, GAPT, GCNT2, GID4, GIPC3, GLT6D1, GLTPD2, GPBP1L1, GRAP2, GRB10, GRHL1, GRINA, GRM4, GRM8, GSDMB, GSG1, GTF2IRD2, GTF2IRD2B, GTSE1, HASPIN, HCRTR1, HDC, HECTD1, HEXIM1, HHIPL2, HIRIP3, HJV, HMCN2, HMG20B, HMGXB3, HOOK1, HR, HUWE1, HYLS1, IFT52, IFT54, IKZF1, IL17RA, IL1R2, IL4R, INHA, INO80, INO80D, INSIG1, IQGAP2, IRGQ, JOSD1, KAT6A, KAT6B, KAT7, KCNN4, KCP, KIAA1217, KIRREL2, KLHL12, KLHL32, KLK9, KRIT1, KSR2, LAMA3, LARGE2, LATS1, LCE3D, LCLAT1, LGALS7, LIF, LMX1B, LOX, LPAR4, LPAR6, LRCH4, LRP1B, LRRC28, LRRC4, LRRC4B, LRRD1, LSAMP, LY6G6C, LYPLA1, LYPLA2, LYRM7, MAB21L3, MAGI1, MAP3K13, MAP3K5, MAP4, MAP4K1, MAPK8IP3, MARF1, MDN1, MEIS1, MEOX2, MEPCE, METTL25B, MID1, MIPOL1, MLH3, MPRIP, MT-ND1, MTCL1, MTHFD1, MTMR3, MTRR, MUC13, MUC16, MUC4, MUTYH, MXRA5, MYCBP, MYO15A, MYO5A, MYO5B, MYOM2, MYPOP, MYT1L, MZF1, NAV3, NAXD, NCOA3, NCOR2, NEK1, NEK10, NEO1, NFAM1, NGFR, NKD2, NKRF, NKTR, NLE1, NLGN2, NME1, NME3, NPLOC4, NR2C2, NR3C1, NTM, NUAK1, NUAK2, NUFIP2, NUS1, NUTM1, OGFOD1, OLIG3, OPA1, OPCML, OR5D16, ORC5, OSBPL5, OTOG, OTUD7A, OTUD7B, OTULINL, P2RY11, P4HTM, PADI1, PALB2, PAPOLA, PAQR6, PAQR7, PBXIP1, PCED1A, PCED1B, PCSK7, PDE10A, PDE5A, PDE6A, PDE6C, PDE9A, PDK3, PDLIM3, PER1, PEX16, PEX26, PFAS, PHACTR4, PHF19, PHIP, PHKA1, PIK3C2B, PKD1L1, PKD1L3, PLCB2, PPAN, PPL, PPP1R10, PRKCD, PRODH, PSD, PTCD3, PTK2B, PTPN11, R3HDM1, RAB3GAP1, RAB40A, RAB6B, RAI1, RAI14, RALGAPB, RALGDS, RASIP1, RBBP7, RBFOX3, RBM11, RBM12B, RBM33, RBM48, REPS1, RERE, RFWD3, RGS9, RIC1, RNF111, RNFT2, ROS1, RP1L1, RPL7A, RPN1, RPTOR, RRP8, RSBN1, RSBN1L, RSPH10B, RSPH10B2, RSPH6A, RSRC2, S1PR3, SALL2, SARDH, SATB1, SCAMP5, SCAP, SCFD1, SDC3, SDK1, SDK2, SEC24C, SF3B4, SFI1, SH2D3A, SH2D3C, SH2D6, SHC4, SHROOM3, SIAH3, SLC11A1, SLC22A12, SLC22A15, SLC30A8, SLC35D2, SLC39A7, SLC4A10, SLC5A6, SLC60A1, SLC9A1, SLX4, SNIP1, SORBS1, SORBS2, SORCS2, SPACA3, SPAG16, SPAG17, SPATA17, SPATA31A1, SPATA31A3, SPATA31A5, SPATA31A6, SPATA31A7, SPECC1L, SPHKAP, SPIN2A, SPIN2B, SPTB, SRBD1, SRGAP1, SSTR4, ST6GAL2, STAM, STAP2, STARD8, STK11IP, STON2, SULF2, SUPT6H, SYCP2L, SZT2, TACC3, TAF1A, TANGO6, TBC1D22B, TBC1D2B, TBCCD1, TBX19, TDRD7, TECPR2, TENM1, TET2, TGM4, TIAM1, TJP1, TJP2, TJP3, TLR3, TM9SF3, TMEM222, TMEM253, TMEM38A, TMEM63A, TNFSF15, TNRC18, TOP3B, TOPBP1, TREM2, TRIM3, TRPM4, TRPV1, TRRAP, TTC12, TTN, TXNDC8, TYK2, TYW1, UNC13A, UNC13B, UNC13C, USP21, USP42, USP9Y, VPS13D, WAPL, WDR18, WDR20, WDR90, WIPF1, WSCD1, XKR8, XPA, XPO4, XPO6, ZCCHC14, ZDHHC14, ZFHX2, ZFP1, ZFYVE1, ZMYM2, ZNF112, ZNF160, ZNF224, ZNF347, ZNF496, ZNF608, ZNF624, ZNF628, ZNF668, ZNF671, ZNF750, ZNF772, ZNF783, ZNF880, ZNFX1, ZSCAN21, ZSCAN9, ZYG11B

Column: 41598_2017_14195_MOESM2_ESM.xls-SMOKER-Gene_ID
Caption: Supplementary Dataset
Genes (340): ACSS3, ADA2, ADAM22, ADAP1, ADCY7, ADGRG5, ADGRL4, ADPRS, AFMID, AGBL4, AHR, ALKAL2, ALKBH2, ANKRD11, AP2A1, APC, APOBEC3H, ARFGEF1, ARFGEF2, ARHGAP17, ARHGAP27, ARHGAP39, ARHGEF38, ARHGEF40, ARHGEF9, BAG4, BAHCC1, BBS1, BFAR, BLTP1, BMF, C10orf62, C1orf141, C2CD3, C9orf72, CABLES1, CACNA2D3, CACNA2D4, CAPN13, CARF, CAT, CATSPERQ, CBLL1, CBR1, CCDC27, CCNB2, CCNT1, CCNT2, CD8B, CDC42BPB, CDKN2AIP, CFAP90, CFAP97, CHRDL2, CHRM2, CIMIP2B, CLN5, CLNS1A, CLUH, CMYA5, CNTNAP3, CNTNAP3B, COL16A1, COL27A1, COL3A1, COQ8A, CPEB2, CPEB3, CPEB4, CPOX, CRHR2, CSMD1, CSMD3, CTNS, CTSK, CUL1, CYP46A1, DCK, DDX21, DDX23, DENND6A, DENND6B, DHX8, DISP3, DKK1, DLGAP1, DNAH7, DNAH9, DNHD1, DNM1L, DSE, DTWD2, EIF2B5, ELP1, EME2, EPHX4, ERAS, ERI2, ESRP1, ESRP2, ETS1, EXOSC2, FAM114A1, FAM170B, FAM184A, FAM9A, FARP1, FASTKD5, FBXO4, FBXW12, FLACC1, FLAD1, FNDC1, GAD1, GALNT3, GNRHR, GNS, GOLGA8J, GRM5, GTF2F1, HAS1, HAS2, HAS3, HAUS6, HCRTR1, HEXB, HIC2, HIF3A, HMGXB3, HOXD13, HRG, HSPBAP1, HTN1, HTN3, IKZF1, IKZF2, IKZF4, IL17RC, INSM1, INSM2, IQCH, ITSN1, JUNB, KANK3, KDM4B, KIF4B, KIR2DL5A, KIR2DL5B, KMT2C, LAMA1, LAMA5, LARGE2, LGI1, LGI2, LGI4, LIG1, LINGO4, LPAR4, LRTM3, MAP3K10, MAP4, MAP4K4, MAPK8IP3, MAZ, MBD6, MCEMP1, MED13L, MEDAG, MEGF6, MIA3, MIEF1, MIOS, MLXIP, MOXD1, MPEG1, MROH9, MSANTD2, MSL3, MUC16, MYH15, MYLK4, MYO15A, MYO18A, MYO1G, MYPOP, MZF1, NDUFAF5, NEDD4, NEDD9, NFAM1, NHS, NHSL3, NIPSNAP2, NLGN2, NOL8, NOTCH1, NPHP4, NUAK2, NUBP2, NUP188, OBSCN, OTUD1, PANX3, PAQR7, PATZ1, PCDHGA1, PCDHGA10, PCDHGA11, PCDHGA12, PCDHGA2, PCDHGA3, PCDHGA5, PCDHGA6, PCDHGA7, PCDHGA8, PCSK7, PDCD6IP, PDK1, PDP1, PHF2, PHF21A, PIK3C2G, PIK3R4, PKP3, PLB1, PLD1, PLD2, PLEKHH3, PLK2, POLR2B, PPIP5K2, PPP1R36, PPP3CB, PTPRF, RAB11FIP2, RAD51B, RAI1, RAI14, RALGPS1, RBM33, RBMXL3, RCOR1, RCOR2, RCOR3, RELT, RFWD3, RGS6, RHO, RNF133, RNF207, RPAP3, RPTOR, RPUSD1, RSBN1, RTL3, RTL5, SAP130, SASH1, SCAP, SERINC1, SGK1, SGK3, SH3D19, SHPRH, SLC12A1, SLC39A10, SLC39A6, SLC5A6, SNRNP48, SNTB1, SPATA13, SPATA2, SPATA31E1, SPIN3, SPTA1, SPTAN1, SPTBN5, SSTR1, SSTR4, STRADA, SULF2, SVEP1, SYNE1, SYTL2, TACC3, TBC1D7, TC2N, TDRD1, TDRD7, TECPR2, TECTA, TFAP2D, TG, TGFBI, TJP1, TLCD3B, TMEM121, TMEM131, TMEM214, TMEM233, TNFAIP2, TNFAIP6, TNFRSF25, TNKS, TNKS2, TNRC18, TRAPPC12, TREM2, TRIM17, TRIML2, TRRAP, TTC38, TUBGCP3, TWF1, U2AF1L4, UBR4, UNC93B1, USF3, USP15, VCL, VEZF1, VGF, VPS37A, VSIG4, VWA8, ZBTB16, ZBTB44, ZBTB48, ZC3H18, ZDHHC14, ZHX1, ZNF181, ZNF222, ZNF224, ZNF225, ZNF280C, ZNF502, ZNF532, ZNF573, ZNF793

Column: 41598_2017_14195_MOESM2_ESM.xls-COMMON_PROTEINS-Gene_ID
Caption: Supplementary Dataset
Genes (49): ADAP1, AFMID, ARFGEF1, BLTP1, CATSPERQ, CDC42BPB, CHRDL2, CLN5, COL27A1, DDX21, DENND6A, DENND6B, DISP3, DNAH9, DNHD1, DSE, HCRTR1, HMGXB3, IKZF1, LPAR4, MAP4K1, MAPK8IP3, MUC16, MYO15A, MYPOP, MZF1, NFAM1, NLGN2, NUAK2, PAQR7, PCSK7, RAI1, RAI14, RBM33, RFWD3, RPTOR, RSBN1, SCAP, SLC5A6, SSTR4, SULF2, TACC3, TDRD7, TECPR2, TNRC18, TREM2, TRRAP, ZDHHC14, ZNF224
